Gene lists read by software from the paper's tables and supplementary files (Rummagene). Names were converted to human gene symbols, whatever the organism studied; row order is not kept.

Genes (301): FOXD1, LYZ, MAOB, PDE3A, FGFBP1, SERPINB5, FBXO45, DSC2, TMPRSS11E, CFAP20DC, STON2, SRXN1, ZIC2, TP63, TMEM40, TPRG1, OTULINL, ANLN, NEGR1, DSG2, BNIP3, ANK2, ABCA8, PRKCB, ADGRD1, AGT, CCL21, CSAG3, PITX1, MAMDC2, AQP3, ACSS3, TTC22, MGP, KCNK3, AKR1C2, FOXE1, FST, TMEM100, LY6K, DNAJC12, MAGEA11, DSG3, TRIM7, PRAME, NTS, ESR1, SLC22A3, ACAP2, EDNRB, COMP, TINCR, DAPL1, NTRK2, FAM13C, RARRES1, CPE, CNTN1, C1orf226, PIR, GNG2, PTGDS, MEOX2, TRIM2, KRT6B, SNAP25, AK4, GPR87, SYNPO2, CCDC80, HMGA2, HAS3, GNG11, SLC35G1, LIFR, HSPA4L, KLF5, HGF, ADRB1, HOXA10, IGF2BP2, BANK1, IGF1, DMRT2, HILPDA, SCARA5, ITGA8, NDRG4, SOX2, FOXN1, GPR171, RASSF9, CPM, GRHL1, VCAM1, CFAP251, ITM2A, SAGE1, SCML4, LPL, CHIT1, GIPC2, CHRM3, DNAJA4, ADH7, COL4A4, TBL1XR1, MTCL1, SULT1C2, TOX3, GSTA1, CTCFL, CNTNAP2, CYP26A1, PPP2R2C, MRAP2, RHOH, HSD17B1, PERP, GPR183, LSAMP, TNNT1, VSNL1, SLC2A1, GBP6, GIMAP6, KLRB1, ADH1B, MS4A1, CLDN11, ID4, HK2, PTGIS, KL, CHRDL1, TUFT1, ABCC5, KRT6A, HBB, PCDH20, GRHL3, FCRL3, LEPR, GIMAP7, CR2, MS4A7, NAP1L3, GZMK, AGTR1, COCH, CDO1, CTSV, PRRX1, DKK1, BMP7, HS6ST2, ELOVL6, AOC3, COL14A1, TRIM29, ENPP2, CLCA2, PKP2, HBA2, FILIP1, CXCL13, CYP4F2, IGF2BP3, SLC4A11, TRAF3IP3, PDK4, FRZB, TSPAN2, SLC6A8, PKP1, F2RL1, SORBS2, PDLIM3, COXFA4L2, CELF2, MSR1, AKR1B10, FAXC, SFRP4, AKR1C1, KCNE4, IGSF11, CLIC6, AFF3, GRTP1, ABTB3, PARM1, P2RY10, CRYBG2, CSTA, CHL1, PNMA2, TAGLN, UPK1B, FCMR, FERMT1, GCLC, NLGN4X, PIGX, ABCA12, EPHA3, TMEM178A, ALDH1A2, IL36RN, POF1B, KIT, DUSP4, BIK, CHI3L1, C7, CD52, E2F7, GPRIN3, NECTIN4, FGFR3, NINJ2, CERS3, SLC7A11, EFEMP1, SACK1B, ST6GALNAC2, IRF6, HLA-DPA1, SORBS1, PLD1, GPX2, COL4A3, UGT8, PDGFD, CCR2, RAB6B, OLR1, VEGFA, TMPRSS4, SLC7A2, DMRT3, CXCL12, SACK1C, PGM5, PDGFRL, ADAM23, ABI3BP, DSC3, FDCSP, MPEG1, CLDN1, SELENBP1, RAB3B, AHNAK2, PAX5, RHOJ, ATP2A3, PRUNE2, CBR1, APOC1, SUSD4, MAGEA12, LRRC4, GPX3, KRT15, CYP1B1, SFRP2, OGN, IL33, JCHAIN, PIEZO2, PROSER2, RCSD1, KCNT2, ACKR1, STEAP4, DLX6, OVOL1, SACK1D, ITK, FGF7, RUNX1T1, APOBEC3B, ZNF750, KRTAP19-1, RTN1, SELENOP, TFAP2A, ECRG4, MELTF, CD84, CCL19, TNFRSF17, SLC16A9, HLA-DMA, DST, WDR72, CD69, ITGB8, PLN, PTPRZ1
Column: Table_1.XLSX-Diff_gene-Gene_Symbol
Caption: HK2. Differential gene expression in HK2-High and HK2-Low patients is shown in Figure 3A (**Supplementary Data 1**)  Different Gene (fold>2 p-value<0.05)  Click here for additional data file

Paper: PMC7005048
